Paper: PMC10815616
Source: Rummagene, which extracts columns of genes from supplementary tables. Genes are given as human symbols even where the study used another organism, and not in the table's order.

Column: ijms-25-01009.nxml-Table_1-Target_Cytokine_Cytokine_Receptor
Genes (9): IL6R, LIF, IL10, CSF1, IL15, IL2, IL6, VEGFA, IL27
